Paper: PMC7646183
Source: Rummagene, which extracts columns of genes from supplementary tables. Genes are given as human symbols even where the study used another organism, and not in the table's order.

Column: jcav11p7276.nxml--Detected_gene_changes
Genes (10): BRAF HRAS CTNNB1 TERT RET PTEN PIK3CA GNAS AKT1 NRAS
